Gene lists read by software from the paper's tables and supplementary files (Rummagene). Names were converted to human gene symbols, whatever the organism studied; row order is not kept.

Genes (9): C6, C9, C2, C4A, SUPT20H, C12orf57, C7, C3, C5
Column: CIN2021-1759111.nxml--
Caption: the available labeled samples in the KSC and BS datasets as the training set. **Table 6**  Classification and analysis result of per-class accuracy on the Botswana (BS) datasetC1C2C3C4C5C6C7C8C9C10C11C12C13C14

Genes (7): C9, C3, C5, C6, C7, C4A, C2
Column: CIN2021-1759111.nxml--Unnamed_0

Paper: PMC8405325
